Gene lists read by software from the paper's tables and supplementary files (Rummagene). Names were converted to human gene symbols, whatever the organism studied; row order is not kept.

Genes (17): NQO2 LIG1 IFIH1 MDC1 IGLL1 LY9 C8B CFHR2 AIRE GFI1 STXBP2 PLCG2 MCM5 TCIRG1 DNASE1L3 FCN2 PKHD1
Column: fneur-11-00186.nxml--Gene_symbol
Caption: PML cases assessed for the variant for the top 19 variants are reported in **Table 3**  Diagnostic yield and distribution of top 19 PML-associated variants by primary diseaseIGLL1MDC1STXBP2FCN2MCM5IFIH1PLCG2LY9LIG1PKHD1AIREGFI1NQO2C8BCFHR2DNASE1L3TCIRG1

Paper: PMC7094807
